Gene lists read by software from the paper's tables and supplementary files (Rummagene). Names were converted to human gene symbols, whatever the organism studied; row order is not kept.

Genes (26): AMBRA1, ATG10, ATG12, ATG16L1, ATG16L2, ATG3, ATG4A, ATG4B, ATG4C, ATG4D, ATG5, ATG7, ATG9A, ATG9B, BECN1, DRAM1, EVA1A, GABARAP, GABARAPL1, GABARAPL2, IRGM, MAP1LC3A, MAP1LC3B, RAB24, RGS19, ULK1
Column: supp_gad.269118.115_SuppTable_1.xlsx-Gene_List-Autophagy_Machinery_Components
Caption: Supplemental Material

Genes (62): AKT1, APP, ARSA, ATG12, ATG5, BAD, BAK1, BAX, BCL2, BCL2L1, BECN1, BID, BNIP3, CASP3, CASP8, CDKN1B, CDKN2A, CLN3, CTSB, CTSS, CXCR4, DAPK1, DRAM1, DRAM2, EIF2AK3, EIF4G1, ESR1, FADD, FAS, GAA, HDAC1, HGS, HSP90AA1, HSPA8, HTT, IFNA2, IFNA4, IFNG, IGF1, INS, MAPK14, MAPK8, NFKB1, PIK3C3, PIK3CG, PIK3R4, PRKAA1, PRKAA2, PTEN, RB1, RPS6KB1, SNCA, SQSTM1, TGFB1, TGM2, TMEM74, TNF, TNFSF10, TP53, TP73, ULK2, UVRAG
Column: supp_gad.269118.115_SuppTable_1.xlsx-Gene_List-Regulation_of_Autophagy
Caption: Supplemental Material

Genes (19): ATG9B, ATP6V0D2, ATP6V0E1, ATP6V1D, ATP6V1H, CLCN7, CTSA, CTSB, CTSD, CTSF, LAMP1, MAP1LC3B, MCOLN1, SQSTM1, UVRAG, VPS11, VPS18, VPS8, WIPI1
Column: supp_gad.269118.115_SuppTable_1.xlsx-Gene_List-TFEB_Responsive_Genes; supp_gad.269118.115_SuppTable_1.xlsx-TFEB_Responsive_Genes-gene_id; supp_gad.269118.115_SuppTable_1.xlsx-TFEB_Responsive_Genes-GeneSymbol
Caption: Supplemental Material

Genes (58): AKT1, APP, ARSA, ATG12, ATG5, BAD, BAK1, BAX, BCL2, BCL2L1, BECN1, BID, BNIP3, CASP3, CASP8, CDKN1B, CDKN2A, CLN3, CTSB, CTSS, CXCR4, DAPK1, DRAM1, DRAM2, EIF2AK3, EIF4G1, ESR1, FADD, FAS, GAA, HDAC1, HGS, HSP90AA1, HSPA8, HTT, IFNA2, IGF1, MAPK14, MAPK8, NFKB1, PIK3C3, PIK3CG, PIK3R4, PRKAA1, PRKAA2, PTEN, RB1, RPS6KB1, SNCA, SQSTM1, TGFB1, TGM2, TMEM74, TNFSF10, TP53, TP73, ULK2, UVRAG
Column: supp_gad.269118.115_SuppTable_1.xlsx-Regulation_of_Autophagy-gene_id; supp_gad.269118.115_SuppTable_1.xlsx-Regulation_of_Autophagy-GeneSymbol
Caption: Supplemental Material

Paper: PMC4604343
